Gene lists read by software from the paper's tables and supplementary files (Rummagene). Names were converted to human gene symbols, whatever the organism studied; row order is not kept.

Genes (6): ABCB1, ABCC1, ABCC2, ABCG2, ATIC, MTHFR
Column: jpm-10-00149.nxml--Unnamed_2
Caption: (Figure 1). The SNPs characteristics and frequencies in the study cohort are summarised in **Table 2**  Characteristics of the single nucleotide polymorphisms analysed in the RADAR study cohort. Ref: reference; Alt: alternative; dbGAP: database of Genotypes and Phenotypes; Genotype frequency for n = 100 participants, −/− or +/+: homozygote; +/−: heterozygoteGeneABCB1ABCC1ABCC2ABCG2ATICMTHFRSLC081

Paper: PMC7712198
